Paper: PMC9663999
Source: Rummagene, which extracts columns of genes from supplementary tables. Genes are given as human symbols even where the study used another organism, and not in the table's order.

Column: CTM2-12-e973-s007.xlsx-top250_up-regulated_genes-Unnamed_1
Caption: blasting through the top 250 up‐regulated genes in COAD using the UALCAN database (Table **S5**)  Table S5. Top 250 genes up‐regulated in COAD by GEPIA analysis  Click here for additional data file
Genes (239): MMP1 SPTBN2 NKD1 THY1 NKD2 CDC45 PRSS22 CHI3L1 CTSV CDCA7 TEAD4 ZNRF3 COL1A1 PSPH TRIP13 MSLN KRT23 ORC6 CXCL8 LY6E VSNL1 RPL36A TMEM132A PABPC1L TMEM97 UBE2C BGN TRIB3 PHGDH VCAN COXFA4L2 UBE2S LY6G6D JAG2 BOP1 TRPM2 TRAF5 LYAR SERPINB5 CA9 MROH6 LYZ SLC5A6 DPEP1 PCSK9 CEMIP MMP7 MMP11 PHLDA1 IQGAP3 TROAP GTF3A KLK10 PYCR1 PDPN WDR90 PLEKHS1 SCML1 AGT GTF2IRD1 FOSL1 ASCL2 ENC1 BAMBI PMAIP1 RECQL4 PGGHG HES6 HSPH1 PMEPA1 CLDN2 ATP11A HJURP COL5A2 TCF7 NME1 RGS16 SLC38A5 PALD1 CST1 CCL24 POSTN PTK7 SULT2B1 SKA3 TGFBI CIBAR1 ATAD2 MYEOV CKAP2 APCDD1 MET ETV4 VEGFA CRIPTO SORD UTP14A JPH1 IFI6 MND1 SPP1 LCN2 EPHB3 COL5A1 CCND1 DMKN THBS2 MFAP2 AXIN2 SLC7A5 CCL20 ANLN PTP4A3 MDFI CENPF SLC2A1 TOMM34 FKBP10 PLAU PKMYT1 NUF2 MYBL2 CDK1 NFE2L3 PAQR4 FOXQ1 CLDN1 SQLE TRIM29 SLC39A10 SLC17A9 CBX4 PPAT FXYD5 SLCO4A1 MYC S100A11 HOXB8 NME1-NME2 SPNS2 KCNN4 UBD ECT2 MTHFD1L EREG RNF43 SMOX DBNDD1 HILPDA ALDH4A1 SRPX2 AREG BMP4 LARGE2 MRGBP MLXIPL SULF1 EVPL SNTB1 SOX9 COL12A1 TESC KIF20A GZMB RPL22L1 UHRF1 COL1A2 NECTIN4 GDPD5 SLC6A6 VWA2 MMP9 DKC1 MACC1 CDC25B OSBPL3 TIMP1 GALNT6 GRIN2D FAM89A TNFRSF12A SERPINE1 LOXL2 SYT7 CXCL3 LGR5 SAPCD2 ZNF692 ANXA3 CDH3 RFC3 CDC6 S100P RUBCNL AZGP1 PPM1H FGFRL1 PSAT1 E2F1 CEP55 EFNA3 SOX4 CXCL2 SCD KRT80 PUS7 MELTF TGIF2 DDIT4 MMP12 CGREF1 TNFRSF6B FSCN1 MMP3 GDF15 COL3A1 DIAPH3 RHBDF2 PLEKHG4 REG4 CHPF DUSP14 NEBL CTHRC1 GPT2 CXCL1 TNS4 TPX2 TOP1MT DGAT2 LIF CHTF18 AURKA SPARC CBX8 CSE1L GINS1 CDH11 E2F5

Column: CTM2-12-e973-s001.xlsx-filterd_significant_genes-Unnamed_1; CTM2-12-e973-s001.xlsx-filterd_significant_genes-Unnamed_2
Caption: in Genclip (http://ci.smu.edu.cn) and DAVID enrichment analysis was used to retrieve 181 genes (Table **S3**)  Table S3. The significant genes related to colorectal cancer metastasis  Click here for additional data file
Genes (178): CHST1 ANTXR1 MLLT11 GUCY1A1 ADAMTS2 CCN2 AEBP1 COL4A1 CRISPLD1 HEY2 ADAMTS12 HMCN1 MFAP2 DPYSL3 HEG1 OLFML2B AMIGO2 COMP FAP COL6A3 HEYL TWIST1 TIMP3 ARMC9 COL5A2 PEA15 TGFB3 COL18A1 LAMP5 VCAN BTBD19 IGFBP5 COL3A1 PRRX1 RGS5 PRELP SYDE1 GLI2 GREM1 GRP NAV3 DIO2 MXRA7 LBH TPM4 SHISA2 CALHM5 RGCC EGR1 TUBG2 LUM SGCD LTBP2 NOX4 TPM2 GLRB S1PR3 SGIP1 FSTL1 HTRA1 HTR2B IGFBP7 PDGFRB ANOS1 SPON2 MEDAG ADAM12 GUCY1B1 LAMC1 GRB10 ITGBL1 CCN4 ACTA2 PLA1A TSHZ2 MGP NNMT P4HA3 COPZ2 GEM ITGB5 SERPINE1 KCNE4 COL4A2 MATN3 SLC6A1 FBN1 NALCN NID1 CCN1 LRRC32 ISLR LTBP1 ASPN ADAMTS6 COL5A1 CALD1 IGFBP3 CDH11 SFRP2 ANXA6 NPR3 THBS2 TCEAL4 ALDH1A3 LAYN NOTCH3 ARHGEF17 APOD FRY RIPOR1 EGR2 TAFA5 ITGA11 BGN RGS1 COL11A1 SULF1 FILIP1L SPOCK1 CALCRL HTRA3 RGS17 WWC2 ELN NTM FLT1 DNM1 ARL4C MMP16 COL1A1 SFRP4 ATP10A MRAS SLC2A3 FNDC1 PALM2AKAP2 COL8A1 VAT1 MMP11 KCNJ8 RAB31 MMP14 DEPP1 MCAM ZNF469 HOOK3 KIRREL1 EDNRA COL12A1 HOPX SPARC TNFSF4 PACS1 COL8A2 GLIS2 OLR1 FIBIN LMCD1 CST2 FGFR1 SPP1 COL10A1 SLC16A4 GPR176 THY1 CSGALNACT2 ANGPTL2 ARHGAP23 RBPMS TENM4 PLPP4 LATS2 PTPN14 DOK5 MFGE8 NRP2 COL1A2

Column: CTM2-12-e973-s009.xlsx-genes_from_DAVID_enrichment-Table_S4_111_genes_enriched_by_DAVID_Enrichment_analysis
Caption: colon cancer metastasis. Furthermore, the significance genes were narrowed down to 111 genes (Table **S4**)  Table S4. 111 significant genes filtered by DAVID Enrichment  Click here for additional data file
Genes (110): LUM ITGB5 GREM1 NTM ITGBL1 HTRA1 IGFBP3 ANGPTL2 ANTXR1 HMCN1 TPM4 COL8A2 COL8A1 COL1A2 ADAM12 HEG1 SLC2A3 COL4A1 MRAS FNDC1 FGFR1 AEBP1 NID1 ASPN ADAMTS12 ADAMTS2 COL5A2 PDGFRB SFRP2 LTBP1 COL5A1 CCN4 FIBIN FBN1 ELN COL18A1 NPR3 SFRP4 COL6A3 COL11A1 TSHZ2 ARHGAP23 ITGA11 CALHM5 TIMP3 DNM1 MATN3 CST2 COMP ALDH1A3 FLT1 COL10A1 COL4A2 HTRA3 KIRREL1 APOD CDH11 COL1A1 ARMC9 CCN2 SPARC COL3A1 NOTCH3 VCAN TAFA5 TWIST1 SERPINE1 SULF1 FAP MCAM ANXA6 CRISPLD1 P4HA3 LMCD1 GLI2 MMP14 LTBP2 OLFML2B BGN VAT1 MMP11 PRELP SPOCK1 MFAP2 OLR1 FSTL1 MGP LAYN GRP TGFB3 SPP1 CCN1 NRP2 THY1 SPON2 IGFBP5 NOX4 MMP16 MFGE8 ACTA2 ISLR ANOS1 S1PR3 THBS2 IGFBP7 TNFSF4 ADAMTS6 COL12A1 LAMC1 DPYSL3

Column: CTM2-12-e973-s010.xlsx-all_genes_in_red_module-Unnamed_1
Caption: when combined with the Eigengene dendrogram analysis and the module‐trait relationship correlation results (Figure **S2**)  Table S2. All genes in red module  Click here for additional data file
Genes (1369): GNG11 CALCRL GPR176 MSC PLAT IFFO1 FNDC1 TCEAL3 BATF3 PRRX1 RASA3 ADGRA2 GAS1 GPC6 FLRT2 SOCS5 TSPAN11 GLI2 PAPSS1 IL1R1 ARL2BP SOX11 DCBLD2 SELE SLC29A2 RBM43 KDM6B FAM13C DPYSL3 BCL6B PCDHGA11 RBPMS COL4A2 RTL8C FHL3 EBF2 MID2 ZNF436 MAP3K8 CARD14 SEPTIN11 CYYR1 VEGFC APOC1 ITPRIP RBMS1 LAMA5 SPIDR SNED1 MPDZ MEF2A FAT3 ZKSCAN7 MFAP5 TRIM6 VKORC1 SH3BGRL PEA15 TENM4 TMC5 MMP19 PAPLN ZNF382 TMSB15A PCDH7 NIBAN1 INMT MARVELD1 NXPE3 SIRPA COL10A1 GGT5 PRR16 HOXB2 C1QTNF1 KCNJ5 EMILIN1 PLXND1 GAS7 PLBD2 ADAMTS12 LCA5 PCDH17 PRELP PDE1A SVEP1 MLLT11 EGFLAM CH25H ADGRD1 TUBG2 CLIP4 CDK2AP1 SNX10 ANTXR2 C11orf96 KCTD15 CD109 MPRIP S100A3 TPM4 ANXA1 RAMP3 CDH13 GPRC5B TCEAL7 IGFBP6 POSTN PLEKHG2 SV2A ENOX1 AOPEP TOX2 CD99 PCDHB16 TRPC1 SERPING1 STK10 DSE RFLNB MFGE8 ELK3 TMTC1 LATS2 SYDE1 TIE1 PPP1R18 HTRA3 GJA1 PXDC1 KLHL22 SASH1 FBXL5 C1S ZNF281 FTL C14orf132 ARHGAP28 LDB2 CALD1 ADPRH COXFA4L2 SNAI2 FIBIN BACH2 WDR45 SDK1 GLT8D2 CDYL2 RFTN2 FST CARD8 TTC28 CPXM1 GPC1 S1PR1 BMP1 SERPINH1 RAB30 NPC1 JAZF1 CHSY3 RAI2 PKN1 RNF217 PLVAP ZFP82 ZNF568 KCNE4 MARCKS DEPP1 PJA2 PGF GREB1 ADAMTS5 IQSEC1 GAL3ST4 FKBP15 VWA1 TNFRSF12A GREM1 RECK GLIS2 EMCN PACS1 IRAG1 HGF FADS3 TNFAIP6 JHY ORAI3 DUSP5 SELENON LPAR6 SELENOM LTBP3 ERRFI1 MMP2 MATN3 HSPB2 CLEC14A ADAM19 CILP2 FSCN1 TMEM47 PHF21A SLC35G2 EFS FGF1 ZNF512 EBF3 MTHFD1 TNFAIP3 ADGRG3 MYCT1 USP43 APBB2 A2M PALMD DIP2C ECM2 CDH5 HBP1 ICAM2 IRAK3 LDOC1 PDZD2 B3GNT9 P3H1 NOX4 MYO9B FGF2 HTRA4 MN1 DUSP22 RUSC2 CNN2 MAPKAPK2 AP1S2 NDN ZNF667 RGS2 KERA CYGB VASN CPT1C COLEC12 PDLIM4 INSYN2B ZFHX4 MICU3 EPHA3 TEAD2 SKI TCF4 SMIM10 ZYX MYADM GLIPR1 DNAJC18 SYT11 CCNI DAB2 ITGA11 PDE4DIP PELO ASAP1 APPBP2 CORO1C LAMA2 MSRB3 ACSS3 FAM171B CCM2L PDLIM3 ZNF677 SCARF2 BMP8A DOK5 COX7A1 HS3ST3A1 VCL ZNF423 KIAA1755 SOX17 SLC16A2 JCAD SPRY1 DOK6 OLFML2B C1R THBS3 COMP ALPK2 CBL CD59 NR4A3 THY1 DSEL CDO1 ATP2B4 MAP4 BMERB1 DPYSL4 SHISA2 PIEZO2 BEND6 FSTL1 PRICKLE2 SH3TC1 RHOJ NOTCH3 CTSK MGARP CCN4 ECM1 EMP3 GASK1B HTR2A LIMCH1 LTBP1 HSD11B1 PLA2G4C PER3 TSC22D3 CAMSAP2 LMCD1 RNF180 S1PR3 KCTD10 FZD8 CD99L2 CDH2 SMIM3 ULK1 CADM1 ILK ETV1 PRCP GBGT1 NNMT FKBP7 ECSCR SLC9B2 SV2B NINJ2 SLC2A10 FAM117A CYLD PLA1A FHL5 FOXF1 ARL10 ARMCX1 OSTM1 MCC GLRB PXDN DDR2 LOXL3 TNS3 RAI14 ACTN1 FCN1 CDK14 MMP16 ADAMTSL4 PAM SH2D3C CEP170 KLHL21 TRPM7 DEMA1 PLOD2 HOPX ATXN1 RAB23 KLC1 TBC1D2B TLN1 FAM114A1 PARVA B3GALNT1 MRAS ATP10A HSPB1 ZNF304 PHLDA3 SHMT1 THSD7A ETV5 XYLT1 CNIH3 PHC2 COL6A1 LUM F2R MMP14 NRSN2 PLAU COL8A1 ARHGAP1 SLC43A3 ZMIZ1 ATL1 FZD4 LAYN OLR1 NHSL2 ADGRL2 MMP11 TCEAL4 RTL8A SLC15A4 SELP LRP1 LRRC17 HLX GPR27 HRH1 ZNF529 MEGF10 RARRES2 HYCC1 CHST3 ST8SIA1 VASH1 PLTP DEGS1 PLPPR4 ARHGAP31 AFAP1 FGF7 PCOLCE2 GLI3 FBLN5 TDO2 CFI RTN2 SCD5 RAB13 TFPI BGN TPBG TMEM45A CHST14 COL6A3 NPR3 ARMCX2 TIGD7 IRF2BPL GPX4 ADIPOQ ITGA5 PARD6G CYP7B1 SEPTIN8 PHC1 ELOVL4 MOXD1 PRTG COL3A1 CRISPLD2 DAAM2 PDZRN3 PCDHB10 ZFPM2 ANKRD6 DRAP1 MARK4 OAZ2 PCDHGA3 NFIL3 NAB2 BCL6 PODN UBE2E2 P3H4 NID1 CPED1 AP1M1 PTGFR AHNAK2 RGS17 FAM20C PRAF2 CD276 OBSL1 MAP1A MXRA7 GRP MAP3K3 ADAM23 VGLL3 NAP1L5 EHD2 RNF213 SNX18 VWF CDH11 ITPRIPL2 KCTD11 EYA4 ANOS1 TTL RGS4 IGFBP5 GNAI2 C3orf80 TNFRSF4 NINL MEOX1 FAM89B AQP1 AEBP1 CBX2 CD93 ACVR1 SRGAP2B MR1 C5AR1 ARRDC3 PI15 SPON2 CREM ANGPT2 IKBIP BHLHE40 CHSY1 DENND5A ZBTB47 SYNC OSMR SH3RF3 TNFRSF1B EOGT FOXJ2 HCFC2 B9D1 SH3GL1 LAMB2 WWC2 HDGFL3 TSPAN2 SEPTIN4 DPT NISCH ATP8B2 LRRN4CL ADGRL4 HYAL2 TPST1 HIP1 GRB10 OMD NIPSNAP3B KAZALD1 ANGPT1 DOCK4 NT5E IGFBP7 FBLN1 EFEMP2 ABL2 KATNAL1 GUCY1B1 CPE ST3GAL6 RAPGEF1 AMOTL1 ENG PRKG1 UCHL1 FLNA LHFPL6 CCN2 SNN NKX3-2 CAVIN1 MRFAP1 ROBO4 LARP6 FAM168A EGR3 FLT4 TMEM204 NCOA1 PELI2 CHST7 HECTD2 TGFBR1 SULF2 FAM229B CHN1 HEG1 EME1 MITF PLPP4 RRAGD LOXL2 P4HA3 ANTXR1 FAM110B FAM162B CCDC92 PML CDC42EP3 DBN1 LMO4 TMEM109 NEFH CRIP2 LRRC15 TUBA1A TRIL ARHGEF17 MAFF RGS5 PCSK5 C8orf34 IGDCC4 PANX1 BICD1 GLIS3 CCL21 DIPK2B COL24A1 DRC11 CMTM3 NCS1 PLSCR4 RORA UBE2QL1 RDX FMO3 SMOC2 CHST15 WWTR1 SLC8A1 PRDM2 GALNT15 FAM78B PHLDB2 CRISPLD1 IGFBP3 WASF1 GNB4 SRGAP2 COL14A1 EVC PHF13 MCFD2 CALHM2 COL1A2 LRCH3 ST3GAL1 TFE3 COL13A1 PDGFRL FMO2 SDC2 FOXO1 GPX7 DSTYK CREBRF LAMP5 PEAK1 BHLHE22 TSHZ2 HEYL FILIP1L GPSM1 AMIGO2 L3HYPDH PTGER3 SLC16A6 PMP22 TCEA2 C1orf216 TGFB1I1 ZNF135 CORIN YPEL5 MMP9 F8 CATSPER3 TGFB2 ALDH1L2 PTGDS PLEKHO1 HEY2 MXRA5 PALM2AKAP2 TSPYL4 MSN ACKR3 STON1 ZNF521 LSAMP ZEB1 SHANK3 DUSP1 ROR2 PDLIM2 BASP1 EMILIN2 CD200 SLITRK4 ACTB HCFC1R1 NAP1L3 SSPN HIVEP3 MAGED1 PIP5K1C TMEM200B KIF3C SGTB VGLL4 ADAMTS2 RAB34 ZNF362 MSANTD3 FAT4 ITGAV SYNDIG1 NFATC1 FAM124B CACNA2D3 MEIS2 DENND2B VPS13A CSGALNACT2 GIT2 CYTH3 CERS5 FZD2 GYG1 RSPO3 FOSL2 PCDHB5 MCAM SLFN5 AR ADAM12 LZTS2 MTMR9 PRNP TRAF1 SEPTIN6 ENTPD1 AKAP12 NR2F2 TTBK2 ZNF264 CAV2 TK2 GUCY1A2 PAFAH1B1 GJA4 ARLN DAPK2 NRK CYBRD1 SNCA TWSG1 MPV17 SDC3 FAM13B CHPF2 PABPC4L CAVIN3 USP51 STX12 CCDC102A ISLR APELA BAG2 MX2 LIX1L TAFA5 ISYNA1 GADD45B CYP1B1 DACT1 TPM2 TFPI2 MFAP4 CREB3L2 ZNF853 RBMS3 WWC3 COL15A1 OLFML1 PYGO1 VCAN HNF1B GNS STX2 HSPA12B KIF26B APLNR DNM1 TNS2 OLFML2A FIGN TNC SLC12A4 ZBTB20 DCN RRAD S100A4 ATP2A2 RAB11FIP5 PEAR1 CXCL12 TUB TRPC6 MAML2 CERCAM NAV3 FAP KIAA0930 TBCEL POFUT4 NOTCH2 TSPYL5 LRRC8A MAP2 TGFB3 AOX1 IGSF21 PCDHB6 CLEC11A FMNL3 VAT1 SSH1 MAP1B SH3RF2 HOMER3 CYP27C1 IDS SCUBE3 MAP4K4 HERC1 SEMA4C EBF1 CCL2 CACNA2D1 GNB5 LAMB1 FYN ZBTB46 ANXA6 RGS3 PCDH12 C8orf48 APOD RHOBTB1 SPATS2L SH3PXD2A ATL3 THBD GFPT2 LBH PNRC1 UNC5B MFAP2 HEY1 ARSI FERMT2 ROBO1 TPP1 FBN2 KIF1B HMCN1 LZTS1 EPYC TTC7B FADS2 LOC728392 PECAM1 TMEM43 STK32B NID2 SOX7 ZNF25 NXN BMPR2 RAB3B TIMP3 DYRK3 TRIM8 TUSC3 GEM NFIC PDGFC TIMP2 COL7A1 IBSP ELN SMARCA1 ZCCHC18 NRP2 ARMC9 KIRREL1 C1RL FBN1 FMO1 SMARCD3 TRERF1 CILP ADARB1 RUNX2 CYP26B1 JAK3 GPR161 CD248 TMEM200C MAP9 CLIP1 RBP7 TLR5 EGR1 PCDHB7 PINLYP SUSD2 EFHD1 TRPS1 PTPN14 TMX4 RELA SETBP1 LIMK1 SLC27A1 RHOQ SLIT2 NTM TBXA2R TNFAIP2 NINJ1 ADAM8 COL5A2 SH3BP5 TLE4 COPS8 LGALS1 FEZ2 ATOX1 COL4A1 CRTC3 RERG WASF3 BCL9L PNMA1 HECW2 COL5A3 SLC6A1 FAM167B CLIC4 ZBTB4 GJC1 SPART CPQ PNMA8A TUBB2A DUSP3 ACTA2 EML1 LRP12 EXTL2 C3 MKX TNS1 CCDC80 TERF2IP CHAF1A LAMC1 FOXS1 RIMKLB FZD7 ST6GALNAC5 RASSF8 ADAM15 CAV1 TM4SF18 STAT5B CEP85L SAMD4A PCDHB4 ABCC9 SLC39A6 ADAMTS3 PRDM6 TMEM131L EFNB3 HIC1 ZNF532 PRKD1 HSPA6 LHX6 CPEB4 PAMR1 LEPROT ZNF354C AFAP1L1 BACE1 RAB31 PAPPA NFIX HSPG2 CNP ACSL1 MYOF PPT1 AKT3 COLGALT1 PRXL2C GULP1 GASK1A MMP13 FLT1 CEBPD TAFA1 AMPD3 CYS1 CYP2U1 COL18A1 GRK5 CALHM5 MAPKBP1 EVA1B BCAT1 NEXN GJA5 CBX6 RCN3 MAP3K7CL SNX29 SOCS3 DLC1 FMOD PDE10A PDGFRA AMPH SUSD5 SPHK1 KLHL5 SMC2 EFEMP1 RHOB SLC2A3 TSPAN18 LRRC32 GNA12 NUDT11 OPTN SGCD SFRP4 TRO FGD5 CSGALNACT1 ITGB1 GJD3 PDGFRB FAM43A TSHZ3 TENM3 PDLIM5 SLC24A3 FBLN2 FABP4 RIPOR3 TWIST2 SEC22C ASPN KLF12 KDR CCDC28B WDR89 ARHGAP29 LOXL1 PTGIS TRAM2 PKMYT1 OGFRL1 KLF2 FN1 USF3 TEK MARCO MGP PABPC5 TRIM23 SOX5 C1QTNF3 TUBB6 ZNF331 SHC1 PLIN1 NREP SULF1 PDPN TANC2 DVL3 PTHLH ZFP36L1 BICD2 PLCL1 ITGBL1 HOOK3 AVPR1A MYH10 BBX COL6A2 CNPY4 LEPR FES TWIST1 FSTL3 FAM20A TGFB1 RIC8A ANXA5 TXNDC15 DCBLD1 DYSF FOXC2 RFTN1 CST2 PLXDC1 SLFN11 KCNJ8 DCHS1 PALLD ZMAT3 MAGEH1 CCDC88A RTN1 EHD3 MEDAG EGR2 QKI RAB7B ID4 PCDHB15 RPS6KA2 SEC31A ZHX2 SPOCK1 NME4 SPSB1 PLOD1 DIXDC1 ITPR1 SOAT1 C1QTNF6 MEOX2 ARHGAP24 MARCHF2 SIRPB2 ARHGEF15 HIVEP2 TMEM119 DPYSL2 FGFR1 COL11A1 CHST1 SLC39A13 COL5A1 RNF38 PI4K2A APBA2 ZNF569 ADCY2 RAB29 PTX3 ITGA1 CCDC3 SERPINF1 NAV1 CYB5R3 VEGFB ANGPTL2 SGIP1 CNRIP1 ARHGEF10 DZIP1 CCN1 SIPA1 PIAS3 CTIF IRS1 PCED1B PCDH18 HTRA1 ITGA9 DNAAF9 RRAGA MXRA8 DIRAS3 CLMP CDH6 EDNRA ENPEP LAMA4 CSPG4 AHDC1 CDKN1C GPR4 PPM1F FGD6 ARL4C PPP1R3C FKBP14 DRAM1 MAP1LC3B PBX3 COL16A1 THBS2 COL1A1 CCL20 PCOLCE GPR68 CCDC102B CCDC50 BNC2 TSPAN9 NRP1 BTBD19 GPX8 ARMH4 EVC2 ISM1 MINDY2 MRC2 DGKI KLHDC8B PLPP3 PRICKLE1 BPGM ARL8A PLXDC2 OLFML3 ADGRF5 JAM3 MAMLD1 ETS1 CCDC71L KANK4 HOXD8 ZCCHC24 RBFOX2 WNT2 CD34 DKK3 FRY DYNC2H1 LIMS1 LDLRAD4 CA11 ANGPTL4 RUFY3 LOX COPZ2 MAPRE2 YBX3 HAS2 GABARAPL1 SLIT3 AKAP13 MAN1C1 HACD1 COL12A1 DIO2 GSDME RASIP1 APH1B SPARC FEZ1 CTSF THBS1 TNFSF4 ALDH1A3 ERC1 SPOCD1 FRMD4A VSTM4 EID1 GUCY1A1 KCND2 HSD17B6 BICC1 FBXL7 ZNF134 ERG SNX9 IGFBP4 LPL GXYLT2 ITIH5 ITGB3 DKK2 ARHGAP23 VIM RNF146 KLF7 ZNF880 STEAP4 ZFHX3 MRTFA CSMD2 ADAMTS1 SERPINE1 ITPKB SGCE PKD2 ADAMTS6 STOM CSRP2 MYH9 NCKAP5L PDGFB UBE2H SLC35B4 RIPOR1 RGS1 COL8A2 ARPC1B ATP10D TAL1 CCL11 SPP1 FRMD6 ADAMTS9 MEIS1 IKZF4 FTO SLC16A4 HTR2B NR2F1 ESAM AXL CALU NUAK1 FZD1 PREX2 MAP7D1 RGCC MMRN2 RUNX1T1 INAFM1 RARB CLDN11 DTX3 RAB12 LTBP2 SFRP2 TMOD2 NALCN TSPAN4 TGFBR2 ITGB5 PDLIM7 KLF10 ZNF469 BHLHE41 ZSCAN18 PTPRM
